Source: Rummagene, which extracts columns of genes from supplementary tables. Genes are given as human symbols even where the study used another organism, and not in the table's order.

Genes (8): SFRP1 STMN4 CAPZA1 KIAA1328 EXOC4 RSPO2 SNU13 ZNF462
Column: v1.xml-Table_2-nearestGene

Paper: PMC13779080
